Paper: PMC7289804
Source: Rummagene, which extracts columns of genes from supplementary tables. Genes are given as human symbols even where the study used another organism, and not in the table's order.

Column: 42003_2020_1037_MOESM3_ESM.xlsx-Supplementary_Data_4-Unnamed_3
Caption: first two ancestry principal components (PCs), representing geographic origin and calculated within each group separately**1**  Supplementary Data
Genes (65): COL5A1 COL4A3 NDUFAF6 FBN2 CYP1B1 GPR158 TBL1XR1 DPF3 ZNF469 COL12A1 MPDZ COL6A2 PRRX1 CRIM1 ETS2 TENT5A NPLOC4 NUP37 HS3ST3B1 FBN1 THBS2 STON2 SEPTIN9 LTBP1 SPRY2 RFPL4B STAG1 RBMS3 CPXM1 FST LCN12 DCN ADAMTS8 MGARP RABGEF1 FGF1 FOXO1 HABP2 PLEKHA1 TJP1 FNDC3B NR3C2 ARID5B THBS4 ARVCF CDO1 ACTL7B LOX RAPSN TGFB2 LRRK1 ADAMTS6 RUNX2 GLT8D2 COL8A2 CEP112 ATXN1 CSGALNACT2 LSP1 AKAP13 ST3GAL6 SMAD3 GLIS3 MLPH LPAR1

Column: 42003_2020_1037_MOESM3_ESM.xlsx-Supplementary_Data_8-Unnamed_7
Caption: first two ancestry principal components (PCs), representing geographic origin and calculated within each group separately**1**  Supplementary Data
Genes (63): COL4A3 MASP1 PRRX1 RET GLIS3 SMAD3 SLC39A13 RAPSN KCTD7 PLEKHA1 ADAMTS8 LTBP1 CEP112 THBS4 RASGEF1A DCBLD2 CSGALNACT2 CPXM1 LSP1 ADAMTS6 ETS2 TMEM248 DCN C20orf141 GUSB LPAR1 STAG1 ARVCF SPI1 GLT8D2 ST3GAL6 RABGEF1 SLC35G2 STON2 CRIM1 CYP1B1 RBMS3 ATXN1 MSL2 COL6A2 TGFB2 VKORC1L1 FBN2 MLPH NR1H3 GPR158 PSMC3 NUP37 MYBPC3 PCCB LRRK1 NPLOC4 DPF3 FNDC3B NR3C2 TPST1 CELF1 PPP2R3A TSPAN10 ARID5B COL12A1 FBN1 TFAP4

Column: 42003_2020_1037_MOESM3_ESM.xlsx-Supplementary_Data_9-Back; 42003_2020_1037_MOESM3_ESM.xlsx-Supplementary_Data_9-Unnamed_4
Caption: first two ancestry principal components (PCs), representing geographic origin and calculated within each group separately**1**  Supplementary Data
Genes (54): SRFBP1 SEPTIN9 CYP19A1 LRRK1 ATG12 LUM ANKRD34C IBTK COL8A2 C8G TFAP4 LSP1 LOX AKAP13 ADPRS AGO3 DCN FGF1 GLIS3 TMEM212 NUP37 TEKT2 BANP ACTL7B HS3ST3B1 CEP112 SRL RUNX2 THBS2 COL5A1 COL12A1 CYP1B1 AGO1 TBL1XR1 TJP1 CDO1 TNNT3 TGFB2 POU2AF2 ATXN1 LCN12 NR3C2 PLEKHA1 FBN2 TIPARP LPAR1 MROH9 FOXO1 CWC27 MAP7D1 RXRA LTBP1 TRAPPC3 PRL

Column: 42003_2020_1037_MOESM3_ESM.xlsx-Supplementary_Data_10-Unnamed_1
Caption: first two ancestry principal components (PCs), representing geographic origin and calculated within each group separately**1**  Supplementary Data
Genes (64): FNDC3B THBS4 COL6A2 ST3GAL6 ETS2 C20orf141 TMEM248 ADAMTS6 MYBPC3 VKORC1L1 NR3C2 ATXN1 GUSB STAG1 RAPSN CSGALNACT2 MSL2 NPLOC4 SLC39A13 SPI1 LTBP1 TSPAN10 CRIM1 COL12A1 PCCB PPP2R3A CYP1B1 CEP112 ARID5B PRRX1 GLT8D2 CPXM1 SMAD3 RASGEF1A NR1H3 SEPTIN9 LSP1 PSMC3 ADAMTS8 FBN1 TPST1 COL4A3 FBN2 GLIS3 LPAR1 DCN TFAP4 MASP1 TGFB2 SLC35G2 LRRK1 MLPH STON2 ARVCF PLEKHA1 CELF1 DPF3 RABGEF1 RBMS3 DCBLD2 RET NUP37 GPR158 KCTD7

Column: 42003_2020_Article_1037.nxml--IGGC
Caption: associated with CCT (P < 5 × 10−8), of which 31 were novel (Fig. **2**)  Novel CCT loci identified in the combined (GERA+IGGC) GWAS meta-analysisLocusPRRX1CRIM1CYP1B1MLPHRBMS3LOC101929130MGARPFSTTHBS4LOXFBN2ATXN1LINC00340RFPL4BACTL7BGPR158CSGALNACT2PLEKHA1LSP1RAPSNNUP37SPRY2DPF3MIR4713HGANKRD34C−AS1LOC100507501CEP112SEPT9NPLOC4CPXM1ETS2
Genes (26): MLPH ACTL7B LOX ETS2 RAPSN PRRX1 NPLOC4 CYP1B1 DPF3 MGARP RFPL4B CSGALNACT2 LSP1 RBMS3 GPR158 PLEKHA1 FST SEPTIN9 CEP112 THBS4 CPXM1 SPRY2 FBN2 CRIM1 ATXN1 NUP37
